Paper: PMC12264265
Source: Rummagene, which extracts columns of genes from supplementary tables. Genes are given as human symbols even where the study used another organism, and not in the table's order.

Column: 41598_2025_Article_10858.nxml-Table_1-Gene
Genes (8): CD80, GAPDH, MMP2, CCN2, MMP9, COL1A1, MRC1, TIMP1
